Paper: PMC10208981
Source: Rummagene, which extracts columns of genes from supplementary tables. Genes are given as human symbols even where the study used another organism, and not in the table's order.

Column: 41586_2023_Article_6034.nxml--Nearest_gene
Caption: the GenOMICC study and the rationale for focusing on critical illness has been previously described**1**  Genome-wide significant associations with critical COVID-19, listing independent lead variantsSLC2A5JAK1AK5EFNA4TRIM46THBS3HCN3BCL11ASLC6A20LZTFL1NXPE3PLSCR1ANAPC4ARHGEF38−IRF1-AS1CCHCR1LTAHLA-DQA1FOXP4HIP1ZKSCAN1RAB2AIFNA10AQP3ABOSFTPDMUC5BELF5OAS1FBRSL1ATP11ASLC22A31PSMD3KANSL1TAC4DPP9TYK2PDE4AFUT2NR1H2CASC20IFNAR2IL10RBATP5POTMPRSS2ACE2
Genes (44): SLC22A31 FOXP4 PDE4A HCN3 LTA NR1H2 ABO ZKSCAN1 IFNAR2 BCL11A AK5 EFNA4 PSMD3 TRIM46 SLC6A20 ARHGEF38 HLA-DQA1 THBS3 ANAPC4 TAC4 TMPRSS2 TYK2 RAB2A SFTPD PLSCR1 NXPE3 SLC2A5 FBRSL1 ATP5PO KANSL1 ACE2 AQP3 HIP1 JAK1 IFNA10 CCHCR1 ATP11A LZTFL1 IL10RB OAS1 MUC5B ELF5 DPP9 FUT2

Column: 41586_2023_6034_MOESM5_ESM.xlsx-colocalisation_GTExv8_Lung-Unnamed_1; 41586_2023_6034_MOESM5_ESM.xlsx-colocalisation_GTExv8_Lung-Unnamed_2
Caption: of the genes that we have found to be implicated in critical COVID-19 (refs. 1,**2**)  Full results for colocalization and TWAS analyses in lungs, blood, monocytes and across multiple tissue types (metaTWAS). Colocalization results are reported between significant TWAS genes and eQTLs in GTExv8 in lungs, blood and monocytes, and in eqtlGEN. rsid indicates chromosome, position, reference and alternative alleles; gene.tested is the significant TWAS gene, and ensembl.id is the Ensembl ID corresponding to the significant gene. PP.H3.1e-5 is the posterior probability of independent signals with a prior for colocalization of 5 × 10−5, PP.H4.1e-5 is the posterior probability of colocalization with a prior of 5 × 10−5, PP.H3.5e-5 is the posterior probability of independent signals with a prior for colocalization of 5 × 10−5 and PP.H4.5e-5 is the probability of colocalization with a prior of 5 × 10−5. Colocalization was considered to be significant when PP.H3 was lower than 0.5 and PP.H4 was the highest posterior probability. Significant genes after Bonferroni correction in a TWAS meta-analysis of lungs, blood, monocytes and all tissues in GTExv8 and the ‘all critical cohorts’ GWAS. Ensembl ID, gene name, P value of the meta-analysis, number of SNPs used in to model gene expression in all tissues, mean z score for all tissues and its s.d. are shown
Genes (28): NTN5 CCR5 ATP11A ZCCHC4 JAK1 TCF19 SLC6A20 MED24 OAS1 NPNT ABO MUC1 ZKSCAN1 MAMSTR RAB2A EFNA4 CDH15 ICAM3 GSDMA LZTFL1 FOXP4 ZNF778 INTS12 SLC22A31 HIP1 HLA-DQA2 ELF5 FUT2

Column: 41586_2023_6034_MOESM5_ESM.xlsx-colocalisation_GTExv8_Blood-Unnamed_1; 41586_2023_6034_MOESM5_ESM.xlsx-colocalisation_GTExv8_Blood-Unnamed_2
Genes (16): NAPSA TCF19 MED24 RIT1 HLA-DQA2 PBXIP1 SLC6A20 ABO CCR5 INTS12 LZTFL1 ACSL6 SFTPD HIP1 NTN5 ATP11A

Column: 41586_2023_6034_MOESM5_ESM.xlsx-colocalisation_Monocytes-Unnamed_1; 41586_2023_6034_MOESM5_ESM.xlsx-colocalisation_Monocytes-Unnamed_2
Genes (13): GSDMA PDE4A CXCR6 KANSL1 MED24 CCR5 CBFA2T3 CCR3 NUTM2B AIF1 RAB2A PSMD3 CCR2

Column: 41586_2023_6034_MOESM5_ESM.xlsx-colocalisation_eQTLgen-Unnamed_1; 41586_2023_6034_MOESM5_ESM.xlsx-colocalisation_eQTLgen-Unnamed_2
Genes (16): ATP11A NAPSA HLA-DQA2 MED24 ZBTB11 FUT1 FUT2 LRRC37A2 HLA-DRB5 HIP1 OAS1 TYK2 MUC1 CAT INTS12 ABO

Column: 41586_2023_6034_MOESM5_ESM.xlsx-TWAS_Lung_crit-Unnamed_1
Genes (32): NTN5 ABO RAB2A SLC6A20 ELF5 IL10RB TCF19 OAS1 ATP5PO FUT2 GSTCD CXCR6 WNT3 WHR1 JAK1 FOXP4 IFNAR2 SFTPA1 RASIP1 GSDMA CCR3 CSF3 TYK2 ZCCHC4 TOMM7 CCR5 ARHGAP27 MUC1 CEP97 FCER1G FYCO1 ADAM15

Column: 41586_2023_6034_MOESM5_ESM.xlsx-TWAS_Blood_crit-Unnamed_1
Genes (21): INTS12 RASIP1 MAMSTR ABTB2 CCR9 RAVER1 TCF19 EFNA1 MUC1 KLF13 HLA-DQA2 WNT3 TYK2 HLA-C DPP9 XCR1 NOTCH4 HIP1 SLC22A31 MED24 NAPSA

Column: 41586_2023_6034_MOESM5_ESM.xlsx-metaTWAS_crit-Unnamed_1
Genes (99): HLA-DPA1 OAS1 WNT3 CCR9 CDH15 IRF7 TIPE1 CCR5 ACSL6 JAK1 CCHCR1 ASH1L ARHGAP27 HLA-C SACM1L MTX1 TCF19 PBXIP1 TRIM46 RAVER1 NXPE3 EFNA4 NTN5 CAT MAMSTR SFTPD MED24 KRTCAP2 ZGLP1 XCR1 CCR1 HIP1 IL10RB HLA-DRB5 CACNG8 FUT1 MRPS6 LZTFL1 HLA-B ADAM15 ACSF3 RASIP1 NPNT ICAM3 ZBTB11 PLEKHM1 CCR2 ABO PDE4A MUC1 ATP11A CXCR6 SLC6A20 GON4L CEP97 SLC35B1 EFNA1 RAB2A NAPSA FOXP4 DPP9 IFNAR2 CFB GSDMA BTNL2 LTF CCR3 CCRL2 CSF3 LRRC37A2 CDC37 PSMD3 ZKSCAN1 LTA ELF5 IZUMO1 FYCO1 DCST2 ZNF778 DDX39B ATP5PO C6orf15 DDAH2 TYK2 OAS3 RTP3 PSORS1C2 MICB FDX2 RIT1 FNIP1 FUT2 SLC5A3 TOMM7 PSORS1C1 ICAM5 SACK1H SLC50A1 FBRSL1

Column: 41586_2023_6034_MOESM5_ESM.xlsx-TWAS_Monocytes_crit-Unnamed_1
Genes (24): MED24 HLA-DQB2 TOMM7 AIF1 ABO CCR2 CCR5 GOSR2 RAB2A XCR1 KCNC3 ACSF3 GSDMA ICAM5 HLA-DQA2 KANSL1 NUTM2B CXCR6 CBFA2T3 CCR3 LST1 LRRC37A2 PDE4A PSMD3
